Paper: PMC6936127 (part 4 of 4)
Source: Rummagene, which extracts columns of genes from supplementary tables. Genes are given as human symbols even where the study used another organism, and not in the table's order.

Column: 13229_2019_306_MOESM4_ESM.xlsx-cIN_AP_IS_vs_UM_UC-clustering_order
Genes (283): A2M ACCS ACSM3 ADA2 ADAMTS14 ADAMTS2 ADCYAP1 ADGRA1 ADM AGBL4 AGMO AHR AKR1E2 ALDH1A2 ALG10B ALPG ALPK2 ANK1 ANKRD35 ANXA1 ARHGAP36 ARHGDIB ASCL5 ATP1A4 BARX1 BGN BNC1 C5orf63 CA12 CACNA2D3 CAV2 CCDC152 CCDC194 CCN1 CD274 CD79A CDH13 CDKN1A CDYL2 CEACAM21 CHAC1 CHODL CHRNA4 CHRNB4 CLDN11 CLDN6 CNGB1 CNR1 CNTN1 COMT COMTD1 CPA4 CPEB2 CPT1A CRHBP CRYZ CTSF CXCL5 CYSLTR2 DAW1 DKK1 DNAH6 DNAH9 DPP6 DRC4 DYNLRB2 EBF2 EBF3 EDN1 EDNRB ELF4 EMP1 ENTPD8 ESAM FAM135B FAM241A FAM43A FAT2 FEZF1 FGF1 FGF18 FLT1 FOSL1 FOXE1 FRMPD2 FRRS1 GAP43 GAS7 GATD3 GLDN GLRA2 GNAT3 GPR158 GPR20 GPR22 GREM1 GREM2 GRIK2 GRM6 GSTM1 H1-1 H2BC3 H3C3 HNMT HOPX HPSE2 HTR2C IAH1 IFITM2 IL1A IRAK1 IRX1 ISL1 ISL2 ITGA3 KATNAL2 KCNJ3 KCNK1 KLHDC7A L3MBTL1 LACC1 LANCL3 LCN9 LGALS8 LHFPL1 LILRB3 LRATD2 LRP1B LRRC61 LSMEM2 MAP3K15 MAP3K19 MAP3K5 MAST4 MFAP5 MFSD2A MGAM2 MGAT4C MGLL MGMT MICA MICB MISP3 MMEL1 MMP7 MNS1 MOXD1 MPP1 MRPL35 MTUS2 MYOM2 NDST3 NEFL NEFM NELL1 NGF NIPAL4 NMU NOMO3 NT5E OLFM3 OR2I1 OR2W3 OSCAR OSGIN1 OSR1 OSR2 PCDH9 PCDHB15 PCDHB16 PCDHB8 PCDHGA11 PCDHGA3 PCDHGA6 PCDHGA8 PCDHGB1 PCDHGB4 PCDHGB5 PCDHGB6 PCP4 PCSK9 PDK4 PEX5L PHLDA1 PKDREJ PLIN2 PLPPR1 PMAIP1 POLR2J3 POTEF PPP1R17 PPP1R1C PPP1R3C PPP1R3G PRND PRODH PRPH2 PRRX1 PTGR1 PTHLH PTPRN2 PTPRT PWP2 QNG1 QPCT RASA4 RASD2 RASL11A RBM43 RFTN2 RGS4 RHOJ RNASEL RNF144B RPS28 RTL1 RUNX1 S100A3 SCG2 SCN4B SCN9A SEMA3D SERPINB9 SERPINE1 SGCD SGK2 SHISA6 SLC17A6 SLC25A43 SLC2A14 SLC30A10 SLC30A3 SMOC2 SOHLH2 SPATA18 SPHKAP SPOCK1 SPOCK3 SPP1 SPTLC3 SPX SRGAP2B SST SYNDIG1L SYT4 SYT5 TACR3 TAFA5 TEK TES THNSL2 THSD7B TIMP4 TMEFF2 TMEM151A TMEM191B TMEM31 TNFRSF10A TOR4A TRIM58 TSHZ3 TSSK6 ULBP1 VMO1 VWC2L VWDE XYLT1 YBX2 ZFP3 ZNF208 ZNF257 ZNF296 ZNF385B ZNF454 ZNF502 ZNF528 ZNF558 ZNF559 ZNF578 ZNF717 ZNF829 ZNF835 ZXDA
